Gene lists read by software from the paper's tables and supplementary files (Rummagene). Names were converted to human gene symbols, whatever the organism studied; row order is not kept.

Genes (9): ADGRA2, SNTG1, PPIB, MEST, TNS3, DLK1, SEMA3C, DEF8, GRHL2
Column: 12891_2022_Article_5730.nxml--Symbol
Caption: patient referred to as C1 and an unaffected brother referred to as N1. Pair **2**  Differentially methylated regionsTNS3SEMA3CGPR124MESTDLK1SNTG1PPIBDEF8GRHL2

Paper: PMC9392296
